Paper: PMC3323359
Source: Rummagene, which extracts columns of genes from supplementary tables. Genes are given as human symbols even where the study used another organism, and not in the table's order.

Column: 1471-2407-12-43.pdf-5-Gene_Symbol; 1471-2407-12-43.nxml--Gene_Symbol
Caption: of these ΔΔCqdiff, together with the expected gene expression activities are shown in Table **3**  qPCR output values and expected activity for 7 genes from the relevant gene listENC1ACAT1TMEM132ACMTM7FAM60AMADCAM1DDX55
Genes (7): ACAT1, CMTM7, DDX55, ENC1, MADCAM1, SINHCAF, TMEM132A

Column: 1471-2407-12-43.nxml--Gene
Genes (19): ACAT1, CASP12, CBFB, CMTM7, DDX55, DGKD, ELAC2, ENC1, HOMER3, LARP1B, MADCAM1, P4HA1, RPL23, SF3B4, SINHCAF, SNAI1, SNRPB2, TMEM132A, TRAPPC2L
